Paper: PMC7109267
Gene lists read by software from the paper's tables and supplementary files (Rummagene). Names were converted to human gene symbols, whatever the organism studied; row order is not kept.

Column: Table_4.XLSX-Sheet1-Supplementary_Table_4_The_results_of_Summary-data-based_Mendelian_Randomization_analysis
Caption: Mendelian randomization identified that 50 target genes were associated with BMD (PSMR < 8.4E-06) (**Supplementary Table S4**)  The results of summary-data-based Mendelian randomization analysis  Click here for additional data file
Genes (31): BTN3A2 MAEA SLC25A13 DOCK9 RERE INSIG2 MS4A6A DDX5 FAM167A NEIL2 KREMEN1 DCAKD L3MBTL3 RBM6 PPP1CB LACTB2 UVSSA LRRC37A2 DDX17 SUPT3H ZFP57 G6PC3 SPTBN1 SLC18B1 BLK ERI1 CYP19A1 UBE2E3 ACP2 IQGAP1 TRAM1
